Paper: PMC12753595
Source: Rummagene, which extracts columns of genes from supplementary tables. Genes are given as human symbols even where the study used another organism, and not in the table's order.

Column: 12672_2025_Article_4053.nxml-Table_1-Gene; 12672_2025_Article_4053.nxml-Table_3-Target; 12672_2025_Article_4053.nxml-Table_2-Name
Genes (5): TNF, ESR1, CDKN2A, TP53, EGFR
